Source: Rummagene, which extracts columns of genes from supplementary tables. Genes are given as human symbols even where the study used another organism, and not in the table's order.

Genes (27): ALK AXL CSF1R DDR1 DDR2 EGFR EPHA1 EPHA10 EPHA2 EPHA3 EPHA4 EPHA5 EPHA7 EPHA8 EPHB1 EPHB2 EPHB3 EPHB4 EPHB6 ERBB2 ERBB3 ERBB4 FGFR1 FGFR2 FGFR3 FGFR4 FLT1
Column: DataSheet1.pdf-0-Unnamed_0

Genes (7): ALK AXL DDR1 EGFR EPHA1 KDR PDGFRB
Column: DataSheet1.pdf-0-Unnamed_2

Genes (20): IGF1R INSR INSRR KDR KIT LTK MERTK MET MST1R NTRK1 NTRK2 NTRK3 PDGFRA RET ROR1 ROR2 RYK TEK TIE1 TYRO3
Column: DataSheet1.pdf-1-FLT3

Paper: PMC12358288
